Paper: PMC7760956
Source: Rummagene, which extracts columns of genes from supplementary tables. Genes are given as human symbols even where the study used another organism, and not in the table's order.

Column: genes-11-01398.nxml--Sample_and_Material; genes-11-01398.nxml--Sample
Caption: casework samples were described as they would be compared with reference data if available (**Table 5**)  Summary of final predictions compared to available reference dataC1C2C3C4C5C6C7C8C9C10C11C12C13C14C15C16C17
Genes (10): C12orf57, C2, C3, C4A, C5, C6, C7, C9, PLAC8, SUPT20H
